Gene lists read by software from the paper's tables and supplementary files (Rummagene). Names were converted to human gene symbols, whatever the organism studied; row order is not kept.

Genes (5): S100B NLGN1 TUBB3 SYP GRIP1
Column: jfb-11-00065.nxml--Target_Gene
Caption: in a Rotor-Gene 6000 operating system (Qiagen, Hilden, Germany). Primer sequences are shown in **Table 2**  Sequences of primers used in RT-qPCR experimentsNeuNTUBB3S100BSYPNLGN1GRIP1

Paper: PMC7563382
